Paper: PMC12371537
Source: Rummagene, which extracts columns of genes from supplementary tables. Genes are given as human symbols even where the study used another organism, and not in the table's order.

Column: Table1.xlsx-Table_S2-Supplement_Table_2_The_mutational_data_of_CRC_patients_in_this_study_from_the_TCGA_database; Table1.xlsx-revised_Table_S4-Supplement_Table_4_The_mutation_list_of_the_11_TCGA_cohorts_included_in_this_study
Genes (1004): ABCA13 ABCB1 ABCC1 ABCC11 ABCC2 ABCG2 ABL1 ABL2 ABRAXAS1 ACACA ACIN1 ACTB ACTG1 ACTG2 ACVR1B ACVR2A ACVRL1 ADAM29 ADAMTS5 ADCY1 ADGRA2 ADGRL2 AFF1 AFF2 AFF3 AHNAK AKAP9 AKT1 AKT2 AKT3 ALB ALK AMOT ANGPT1 ANK3 ANKRD11 ANKRD30A ANKRD30B APC APEX1 APOBEC3B AR ARAF ARAP3 ARFGEF1 ARFGEF2 ARHGAP29 ARHGAP35 ARID1A ARID1B ARID2 ARID4B ARID5B ARNT ASCL4 ASH1L ASMTL ASPM ASTN1 ASXL1 ASXL2 ATIC ATM ATP11B ATP12A ATP1A1 ATP2B3 ATR ATRX AURKA AURKB AXIN1 AXIN2 AXL B2M BAP1 BARD1 BAZ2B BBC3 BBS9 BCAS1 BCL10 BCL11A BCL11B BCL2 BCL2A1 BCL2L1 BCL2L11 BCL3 BCL6 BCL9 BCOR BCORL1 BCR BIRC3 BLM BMPR1A BMPR2 BNC2 BPTF BRAF BRCA1 BRCA2 BRD2 BRD3 BRD4 BRINP3 BRIP1 BRSK1 BRWD1 BTK BTLA BUB1 C1QA C1S C3orf70 C8orf34 CACNA1E CADM2 CALR CAMTA1 CARD11 CASP1 CASP8 CASQ2 CBFB CBL CBLB CBR1 CBR3 CCNA1 CCNB3 CCND1 CCND2 CCND3 CCNE1 CCT3 CCT5 CCT6B CD22 CD274 CD33 CD5L CD74 CDA CDC73 CDH1 CDH11 CDH18 CDH23 CDK12 CDK13 CDK4 CDK6 CDK8 CDKN1A CDKN1B CDKN2A CDKN2B CDKN2C CEBPA CHD1 CHD1L CHD4 CHD6 CHD8 CHD9 CHEK1 CHEK2 CHFR CHI3L1 CHN1 CIC CIITA CILK1 CLDN18 CLP1 CLSPN CLTC CNOT3 CNOT4 CNTN1 CNTN5 CNTNAP1 CNTNAP5 COL1A1 COL2A1 COL5A1 COL5A2 COL5A3 COPS2 CPS1 CREBBP CRKL CRLF2 CRNKL1 CRTC1 CSF1 CSF1R CSF3R CSMD1 CSMD3 CSNK1A1 CSNK1G3 CTCF CTLA4 CTNNA1 CTNNA2 CTNNB1 CTNND1 CUL3 CUX1 CXCR4 CYBA CYLD CYP19A1 CYP1A1 CYP1B1 CYP2A13 CYP2C8 CYP2D6 CYP3A4 CYP3A5 DAXX DCC DDR1 DDR2 DDX3X DDX5 DEK DHX35 DHX9 DIAPH1 DICER1 DIS3L2 DLC1 DMD DNAH6 DNAJB1 DNM2 DNMT1 DNMT3A DNMT3B DOCK2 DOCK7 DOT1L DPYD DRGX DTX1 DUSP22 DYSF E2F3 EBF1 ECT2L EED EEF1A1 EGFL7 EGFR EGR3 EIF1AX EIF2AK3 EIF3A EIF4A2 EIF4G3 ELAC2 ELF1 ELF3 ELMO1 ELN ELOC EME2 EML4 EMSY EP300 EPAS1 EPC1 EPCAM EPHA1 EPHA2 EPHA3 EPHA4 EPHA5 EPHA7 EPHB1 EPHB2 EPHB4 EPHB6 EPOR EPPK1 EPS15 ERBB2 ERBB3 ERBB4 ERBIN ERCC1 ERCC2 ERCC3 ERCC4 ERCC5 ERG ERRFI1 ESR1 ESR2 ETS1 ETV1 ETV5 ETV6 EWSR1 EXT1 EXT2 EZH2 EZR F8 FAM131B FAM135B FANCA FANCC FANCD2 FANCE FANCF FANCG FANCL FANCM FAP FAS FASLG FAT1 FAT2 FAT3 FAT4 FBXW7 FCGR1A FCGR2A FCGR2B FCGR3A FCRL4 FGF10 FGF12 FGF14 FGF19 FGF23 FGF3 FGF4 FGF6 FGFR1 FGFR2 FGFR3 FGFR4 FH FLCN FLG FLI1 FLNC FLT1 FLT3 FLT4 FMN2 FN1 FNDC4 FOXA1 FOXA2 FOXL2 FOXO1 FOXO3 FOXP1 FOXQ1 FRMPD4 FUBP1 FUS FXR1 FYN FZD1 G3BP1 G3BP2 GAB2 GABRA6 GALNT12 GATA1 GATA2 GATA3 GFRAL GIGYF1 GKN2 GLB1L3 GLI1 GLI2 GLI3 GMPS GNA11 GNA13 GNAQ GNAS GNG2 GPC3 GPS2 GPX1 GRB7 GRIN2A GRM3 GSK3B GSTM5 GSTP1 GUSB H1-2 H1-3 H1-4 H2AC11 H2AC16 H2AC17 H2AC6 H2BC11 H2BC12 H2BC17 H2BC5 H3-3A H3-3B H3-4 H3-5 H3C10 H3C11 H3C2 H3C3 H3C4 H3C7 H3C8 H4C9 HCLS1 HCN1 HDAC1 HDAC4 HDAC9 HECW1 HEY1 HGF HLA-A HLA-B HLA-C HLF HMCN1 HNF1A HNF1B HOXA11 HOXA13 HOXA3 HOXA9 HOXB13 HOXC13 HOXD11 HOXD13 HRAS HSD3B1 HSP90AA1 HSP90AB1 HSPA8 HSPD1 HSPH1 ICOSLG ID3 IDH1 IDH2 IFITM3 IFNG IFNGR1 IGF1 IGF1R IGF2 IGF2R IGLL5 IKBKE IKZF1 IKZF2 IKZF3 IL10 IL1RAPL1 IL21R IL6 IL6ST IL7R IMPG1 ING1 INHBA INPP4A INPP4B INPPL1 INSR IRF2 IRF4 IRF6 IRS1 IRS2 ITGB3 ITK ITSN1 JAK1 JAK2 JAK3 JARID2 JUN KALRN KAT6A KAT6B KCNJ5 KCNQ2 KDM2B KDM5A KDM5C KDM6A KDR KEAP1 KEL KIF5B KIT KLF4 KLHL6 KLK1 KRAS KRTAP5-5 L3MBTL1 LAMA2 LATS1 LATS2 LCP1 LEF1 LGALS8 LIFR LPP LRP1B LRP2 LRP4 LRP5 LRP6 LRRC7 LRRK2 LRTM3 LYN LZTS1 MACF1 MAD1L1 MAF MAGI2 MAML2 MAML3 MAP2K1 MAP2K2 MAP2K4 MAP3K1 MAP3K13 MAPK1 MAPK3 MAX MCC MCL1 MCM3 MDC1 MDM2 MDM4 MECOM MED12 MEF2B MEF2C MEN1 MET MGA MIB1 MIOS MITF MLH1 MLH3 MLLT3 MMP11 MMP2 MN1 MNDA MNX1 MPL MRE11 MRTFA MS4A1 MSH2 MSH3 MSH4 MSH6 MSN MSR1 MST1R MTHFR MTOR MTRR MUC5B MUTYH MYC MYCN MYD88 MYH11 MYH14 MYH9 MYO3A MYOD1 NAP1L1 NAV3 NBN NCAM2 NCF2 NCF4 NCK1 NCOA3 NCOA4 NCOR1 NCOR2 NCSTN NDUFA13 NF1 NF2 NFATC4 NFE2L2 NFE2L3 NFKBIA NKX2-1 NKX3-1 NLRC3 NOD1 NOS3 NOTCH1 NOTCH2 NOTCH3 NOTCH4 NPM1 NQO1 NR1I2 NR2F2 NR4A2 NRAS NRG1 NRP2 NRXN1 NSD1 NSD2 NSD3 NTHL1 NTM NTRK1 NTRK2 NTRK3 NUMA1 NUP107 NUP210 NUP93 NUP98 OBSCN OGDH OMD OPCML OR11G2 OR2T4 OR4A15 OR4C6 OR5L2 OR6F1 P2RY8 P4HB PABPC1 PABPC3 PAG1 PAK1 PAK3 PALB2 PARP1 PASK PAX3 PAX5 PAX7 PBRM1 PC PCDH18 PCK1 PCSK6 PCSK7 PDCD1 PDCD11 PDCD1LG2 PDE4DIP PDGFB PDGFRA PDGFRB PDILT PDK1 PER1 PGR PHF1 PHF6 PIK3C2A PIK3C2B PIK3C2G PIK3C3 PIK3CA PIK3CB PIK3CG PIK3R1 PIK3R2 PIM1 PKD1L2 PKHD1 PLAG1 PLCB1 PLCG1 PLCG2 PLK1 PLXNA1 PLXNB2 PMS1 PMS2 PNRC1 POLD1 POLE POLQ POM121 POM121L12 POT1 POU2AF1 PPM1D PPP1R17 PPP2R1A PPP6C PRDM1 PRDM16 PREX2 PRF1 PRKAA1 PRKAR1A PRKCB PRKCI PRKDC PRKN PRRX1 PRX PSG2 PSIP1 PSMB1 PSMB5 PTCH1 PTCH2 PTEN PTGS1 PTGS2 PTPN11 PTPN13 PTPN2 PTPRB PTPRD PTPRK PTPRO PTPRS PTPRT PTPRU RAB35 RAC1 RAC2 RAD21 RAD50 RAD51 RAD51B RAD51C RAD51D RAD52 RAD54B RAD54L RAF1 RANBP2 RARA RASA1 RASGRP1 RB1 RBL1 RBM10 RECQL RECQL4 REL RELN RET RFC1 RGS3 RHEB RHOA RHOH RHOT1 RICTOR RINT1 RIT1 RNASEL RNF43 ROBO1 ROBO2 ROBO3 ROCK1 ROS1 RPGR RPS6KB1 RPS6KB2 RPTOR RSPO2 RSPO3 RUNX1 RUNX1T1 RUNX2 RXRA RYR1 RYR2 SBDS SCUBE2 SDC4 SDHA SDHAF2 SDHB SDHC SDHD SEC31A SEMA3A SEMA3E SEMA6A SERPINA7 SERPINB3 SERPINB4 SETBP1 SETD2 SETDB1 SF1 SF3A1 SF3B1 SFPQ SGCZ SGK1 SH2B3 SH2D1A SH3PXD2A SHH SI SIN3A SLC16A1 SLC1A2 SLC22A16 SLC22A2 SLC22A3 SLC34A2 SLC67A1 SLCO1B3 SLIT1 SLIT2 SLX4 SMAD2 SMAD3 SMAD4 SMARCA4 SMARCB1 SMARCD1 SMARCE1 SMC1A SMC1B SMO SNCAIP SNTG1 SNX29 SOCS1 SOD2 SOS1 SOX10 SOX17 SOX2 SOX9 SPEN SPOP SPRR3 SPSB4 SPTA1 SRC SRD5A2 SRGAP1 SRGAP3 SRSF2 SRSF7 STAG1 STAG2 STAT1 STAT3 STK11 SUCLG1 SUCLG2 SUFU SULT1A1 SUZ12 SVEP1 SYK SYNCRIP SYNE1 TAF1 TAF15 TAF1L TAL1 TBL1XR1 TBX15 TBX22 TBX3 TCF12 TCF3 TCF4 TCF7L2 TCL1A TEC TENM3 TENT5C TERT TET1 TET2 TFDP1 TFDP2 TFE3 TGFBR1 TGFBR2 THBS2 TJP1 TLE1 TLL2 TLR4 TLX3 TMEM127 TMEM132D TMPRSS2 TNFAIP3 TNFRSF14 TNFSF11 TNN TOP1 TOP2A TP53 TP53BP1 TP63 TP73 TPM3 TPR TRAF2 TRAF7 TRIM24 TRIM58 TRIO TRPC5 TRRAP TSC1 TSC2 TSHR TSHZ2 TSHZ3 TTF1 TUBA3C TUBB3 TUSC3 TXNIP TYMS TYR U2AF1 UBE2D2 UBR5 UGT1A1 UMPS UPF3B USH2A USP6 USP8 VEGFA VEZF1 VHL VIM VTCN1 WASF3 WDR90 WDTC1 WIPF1 WNK1 WNT5A WRN WSCD2 WT1 WWOX WWP1 WWP2 XIAP XPC XPO1 XRCC1 XRCC2 XRCC3 YAP1 YY1AP1 ZBTB16 ZC3H11A ZFP36L1 ZFP36L2 ZFPM2 ZIC3 ZMAT3 ZNF217 ZNF384 ZNF521 ZNF638 ZNF750 ZNF804B

Column: Table1.xlsx-Table_S3-Supplement_Table_3_The_1021_cancer-related_genes_list
Genes (100): ABCA13 ABCB1 ABCC1 ABCC11 ABCC2 ABCG2 ABL1 ABL2 ACACA ACIN1 ACTB ACTG1 ACTG2 ACVR1B ACVR2A ACVRL1 ADAM29 ADAMTS5 ADCY1 AFF1 AFF2 AFF3 AHNAK AKAP9 AKT1 AKT2 AKT3 ALB ALK AMOT ANGPT1 ANK3 ANKRD11 ANKRD30A ANKRD30B APC APEX1 APOBEC3B AR ARAF ARAP3 ARFGEF1 ARFGEF2 ARHGAP29 ARHGAP35 ARID1A ARID1B ARID2 ARID4B ARID5B ARNT ASCL4 ASH1L ASMTL ASPM ASTN1 ASXL1 ASXL2 ATIC ATM ATP11B ATP12A ATP1A1 ATP2B3 ATR ATRX AURKA AURKB AXIN1 AXIN2 AXL B2M BAP1 BARD1 BAZ2B BBC3 BBS9 BCAS1 BCL10 BCL11A BCL11B BCL2 BCL2A1 BCL2L1 BCL2L11 BCL3 BCL6 BCL9 BCOR BCORL1 BCR BIRC3 BLM BMPR1A BMPR2 BNC2 BPTF BRAF BRCA1 BRCA2

Column: Table1.xlsx-Table_S3-Unnamed_1
Genes (99): BRD2 BRD3 BRD4 BRIP1 BRSK1 BRWD1 BTK BTLA BUB1 C1QA C1S C3orf70 C8orf34 CACNA1E CADM2 CALR CAMTA1 CARD11 CASP1 CASP8 CASQ2 CBFB CBL CBLB CBR1 CBR3 CCNA1 CCNB3 CCND1 CCND2 CCND3 CCNE1 CCT3 CCT5 CCT6B CD22 CD274 CD33 CD5L CD74 CDA CDC73 CDH1 CDH11 CDH18 CDH23 CDK12 CDK13 CDK4 CDK6 CDK8 CDKN1A CDKN1B CDKN2A CDKN2B CDKN2C CEBPA CHD1 CHD1L CHD4 CHD6 CHD8 CHD9 CHEK1 CHEK2 CHFR CHI3L1 CHN1 CIC CIITA CLDN18 CLP1 CLSPN CLTC CNOT3 CNOT4 CNTN1 CNTN5 CNTNAP1 CNTNAP5 COL1A1 COL2A1 COL5A1 COL5A2 COL5A3 COPS2 CPS1 CREBBP CRKL CRLF2 CRNKL1 CRTC1 CSF1 CSF1R EMSY KNSTRN LRTM3 LSMEM1 NUTM1

Column: Table1.xlsx-Table_S3-Unnamed_2
Genes (100): AGO3 COL26A1 CSF3R CSMD1 CSMD3 CSNK1A1 CSNK1G3 CTCF CTLA4 CTNNA1 CTNNA2 CTNNB1 CTNND1 CUL3 CUX1 CXCR4 CYBA CYLD CYP19A1 CYP1A1 CYP1B1 CYP2A13 CYP2C8 CYP2D6 CYP3A4 CYP3A5 DAXX DCC DDR1 DDR2 DDX3X DDX5 DEK DHX35 DHX9 DIAPH1 DICER1 DIS3L2 DLC1 DMD DNAH6 DNAJB1 DNM2 DNMT1 DNMT3A DNMT3B DOCK2 DOCK7 DOT1L DPYD DRGX DTX1 DUSP22 DYSF E2F3 EBF1 ECT2L EED EEF1A1 EGFL7 EGFR EGR3 EIF1AX EIF2AK3 EIF3A EIF4A2 EIF4G3 ELAC2 ELF1 ELF3 ELMO1 ELN EME2 EML4 EP300 EPAS1 EPC1 EPCAM EPHA1 EPHA2 EPHA3 EPHA4 EPHA5 EPHA7 EPHB1 EPHB2 EPHB4 EPHB6 EPOR EPPK1 EPS15 ERBB2 ERBB3 ERBB4 ERBIN ERCC1 ERCC2 ERCC3 ERCC4 ERCC5

Column: Table1.xlsx-Table_S3-Unnamed_3
Genes (99): ABRAXAS1 AMER1 BRINP3 ERG ERRFI1 ESR1 ESR2 ETS1 ETV1 ETV5 ETV6 EWSR1 EXT1 EXT2 EZH2 EZR F8 FAM131B FAM135B FANCA FANCC FANCD2 FANCE FANCF FANCG FANCL FANCM FAP FAS FASLG FAT1 FAT2 FAT3 FAT4 FBXW7 FCGR1A FCGR2A FCGR2B FCGR3A FCRL4 FGF10 FGF12 FGF14 FGF19 FGF23 FGF3 FGF4 FGF6 FGFR1 FGFR2 FGFR3 FGFR4 FH FLCN FLG FLI1 FLNC FLT1 FLT3 FLT4 FMN2 FN1 FNDC4 FOXA1 FOXA2 FOXL2 FOXO1 FOXO3 FOXP1 FOXQ1 FRMPD4 FUBP1 FUS FXR1 FYN FZD1 G3BP1 G3BP2 GAB2 GABRA6 GALNT12 GATA1 GATA2 GATA3 GFRAL GIGYF1 GKN2 GLB1L3 GLI1 GLI2 GLI3 GMPS GNA11 GNA13 GNAQ GNAS GNG2 GPC3 TENT5C

Column: Table1.xlsx-Table_S3-Unnamed_4
Genes (99): ADGRA2 CILK1 GPS2 GPX1 GRB7 GRIN2A GRM3 GSK3B GSTM5 GSTP1 GUSB H1-2 H1-3 H1-4 H2AC11 H2AC16 H2AC17 H2AC6 H2BC11 H2BC12 H2BC17 H2BC5 H3-3A H3-3B H3-4 H3-5 H3C10 H3C11 H3C2 H3C3 H3C4 H3C7 H3C8 H4C9 HCLS1 HCN1 HDAC1 HDAC4 HDAC9 HECW1 HEY1 HGF HLA-A HLA-B HLA-C HLF HMCN1 HNF1A HNF1B HNRNPDL HOXA11 HOXA13 HOXA3 HOXA9 HOXB13 HOXC13 HOXD11 HOXD13 HRAS HSD3B1 HSP90AA1 HSP90AB1 HSPA8 HSPD1 HSPH1 ICOSLG ID3 IDH1 IDH2 IFITM3 IFNG IFNGR1 IGF1 IGF1R IGF2 IGF2R IGLL5 IKBKE IKZF1 IKZF2 IKZF3 IL10 IL1RAPL1 IL21R IL6 IL6ST IL7R IMPG1 ING1 INHBA INPP4A INPP4B INPPL1 INSR IRF2 IRF4 IRF6 IRS1 IRS2

Column: Table1.xlsx-Table_S3-Unnamed_5
Genes (96): ADGRL2 ITGB3 ITK ITSN1 JAK1 JAK2 JAK3 JARID2 JUN KALRN KAT6A KAT6B KCNJ5 KCNQ2 KDM2B KDM5A KDM5C KDM6A KDR KEAP1 KEL KIF5B KIT KLF4 KLHL6 KLK1 KRAS KRTAP5-5 L3MBTL1 LAMA2 LATS1 LATS2 LCP1 LEF1 LGALS8 LIFR LPP LRP1B LRP2 LRP4 LRP5 LRP6 LRRC7 LRRK2 LYN LZTS1 MACF1 MAD1L1 MAF MAGI2 MAML2 MAML3 MAP2K1 MAP2K2 MAP2K4 MAP3K1 MAP3K13 MAPK1 MAPK3 MAX MCC MCL1 MCM3 MDC1 MDM2 MDM4 MECOM MED12 MEF2B MEF2C MEN1 MET MGA MIB1 MIOS MITF MLH1 MLH3 MLLT3 MMP11 MMP2 MN1 MNDA MNX1 MPL MRE11 MRTFA MS4A1 MSH2 MSH3 MSH4 MSH6 MSN MSR1 MST1R MTHFR

Column: Table1.xlsx-Table_S3-Unnamed_6
Genes (100): MTOR MTRR MUC5B MUTYH MYC MYCL MYCN MYD88 MYH11 MYH14 MYH9 MYO3A MYOD1 NAP1L1 NAV3 NBN NCAM2 NCF2 NCF4 NCK1 NCOA3 NCOA4 NCOR1 NCOR2 NCSTN NDUFA13 NF1 NF2 NFATC4 NFE2L2 NFE2L3 NFKBIA NKX2-1 NKX3-1 NLRC3 NOD1 NOS3 NOTCH1 NOTCH2 NOTCH3 NOTCH4 NPM1 NQO1 NR1I2 NR2F2 NR4A2 NRAS NRG1 NRP2 NRXN1 NSD1 NTHL1 NTM NTRK1 NTRK2 NTRK3 NUMA1 NUP107 NUP210 NUP93 NUP98 OBSCN OGDH OMD OPCML OR11G2 OR2T4 OR4A15 OR4C6 OR5L2 OR6F1 P2RY8 P4HB PABPC1 PABPC3 PAG1 PAK1 PAK3 PALB2 PARP1 PASK PAX3 PAX5 PAX7 PBRM1 PC PCDH18 PCK1 PCSK6 PCSK7 PDCD1 PDCD11 PDCD1LG2 PDE4DIP PDGFB PDGFRA PDGFRB PDILT PDK1 PRKN

Column: Table1.xlsx-Table_S3-Unnamed_7
Genes (100): PER1 PGR PHF1 PHF6 PIK3C2A PIK3C2B PIK3C2G PIK3C3 PIK3CA PIK3CB PIK3CG PIK3R1 PIK3R2 PIM1 PKD1L2 PKHD1 PLAG1 PLCB1 PLCG1 PLCG2 PLK1 PLXNA1 PLXNB2 PMS1 PMS2 PNRC1 POLD1 POLE POLQ POM121 POM121L12 POT1 POU2AF1 PPM1D PPP1R17 PPP2R1A PPP6C PRDM1 PRDM16 PREX2 PRF1 PRKAA1 PRKAR1A PRKCB PRKCI PRKDC PRRX1 PRX PSG2 PSIP1 PSMB1 PSMB5 PTCH1 PTCH2 PTEN PTGS1 PTGS2 PTPN11 PTPN13 PTPN2 PTPRB PTPRD PTPRK PTPRO PTPRS PTPRT PTPRU RAB35 RAC1 RAC2 RAD21 RAD50 RAD51 RAD51B RAD51C RAD51D RAD52 RAD54B RAD54L RAF1 RANBP2 RARA RASA1 RASGRP1 RB1 RBL1 RBM10 RECQL RECQL4 REL RELN RET RFC1 RGS3 RHEB RHOA RHOH RHOT1 RICTOR RINT1

Column: Table1.xlsx-Table_S3-Unnamed_8
Genes (100): RIT1 RNASEL RNF43 ROBO1 ROBO2 ROBO3 ROCK1 ROS1 RPGR RPS6KB1 RPS6KB2 RPTOR RSPO2 RSPO3 RUNX1 RUNX1T1 RUNX2 RXRA RYR1 RYR2 SBDS SCUBE2 SDC4 SDHA SDHAF2 SDHB SDHC SDHD SEC31A SEMA3A SEMA3E SEMA6A SERPINA7 SERPINB3 SERPINB4 SETBP1 SETD2 SETDB1 SF1 SF3A1 SF3B1 SFPQ SGCZ SGK1 SH2B3 SH2D1A SH3PXD2A SHH SI SIN3A SLC16A1 SLC1A2 SLC22A16 SLC22A2 SLC22A3 SLC34A2 SLC67A1 SLCO1B3 SLIT1 SLIT2 SLX4 SMAD2 SMAD3 SMAD4 SMARCA4 SMARCB1 SMARCD1 SMARCE1 SMC1A SMC1B SMO SNCAIP SNTG1 SNX29 SOCS1 SOD2 SOS1 SOX10 SOX17 SOX2 SOX9 SPEN SPOP SPRR3 SPSB4 SPTA1 SRC SRD5A2 SRGAP1 SRGAP3 SRSF2 SRSF7 STAG1 STAG2 STAT1 STAT3 STK11 SUCLG1 SUCLG2 SUFU

Column: Table1.xlsx-Table_S3-Unnamed_9
Genes (99): ELOC NSD2 NSD3 SULT1A1 SUZ12 SVEP1 SYK SYNCRIP SYNE1 TAF1 TAF15 TAF1L TAL1 TBL1XR1 TBX15 TBX22 TBX3 TCF12 TCF3 TCF4 TCF7L2 TCL1A TEC TENM3 TERT TET1 TET2 TFDP1 TFDP2 TFE3 TGFBR1 TGFBR2 THBS2 TJP1 TLE1 TLL2 TLR4 TLX3 TMEM127 TMEM132D TMPRSS2 TNFAIP3 TNFRSF14 TNFSF11 TNN TOP1 TOP2A TP53 TP53BP1 TP63 TP73 TPM3 TPR TRAF2 TRAF7 TRIM24 TRIM58 TRIO TRPC5 TRRAP TSC1 TSC2 TSHR TSHZ2 TSHZ3 TTF1 TUBA3C TUBB3 TUSC3 TXNIP TYMS TYR U2AF1 UBE2D2 UBR5 UGT1A1 UMPS UPF3B USH2A USP6 USP8 VEGFA VEZF1 VHL VIM VTCN1 WASF3 WDR90 WDTC1 WIPF1 WNK1 WNT5A WRN WSCD2 WT1 WWOX WWP1 WWP2 XIAP

Column: Table1.xlsx-Table_S3-Unnamed_10
Genes (20): XPC XPO1 XRCC1 XRCC2 XRCC3 YAP1 YY1AP1 ZBTB16 ZC3H11A ZFP36L1 ZFP36L2 ZFPM2 ZIC3 ZMAT3 ZNF217 ZNF384 ZNF521 ZNF638 ZNF750 ZNF804B

Column: Table1.xlsx-revised_Table_S5-Unnamed_8
Genes (707): ABCA13 ABCB1 ABCC1 ABCC11 ABCC2 ABL1 ABL2 ABRAXAS1 ACACA ACIN1 ACTG2 ACVR1B ADAMTS16 ADAMTS5 AFF3 AKAP9 AKT1 AKT2 AKT3 ALK AMER1 AMOT ANKRD13D ANKRD30B APC APEX1 AQP12A AR ARAF ARFGEF2 ARHGAP29 ARHGAP35 ARID1A ARID1B ARID2 ARID4B ASCL4 ASPM ASTN1 ASXL1 ATM ATP2B3 ATR ATRX AURKA AURKB AXIN1 AXIN2 AXL B2M BAP1 BARD1 BBS9 BCL10 BCL11A BCL11B BCL2 BCL2L1 BCL6 BCL9 BCOR BCORL1 BLM BMPR1A BMPR2 BPTF BRAF BRCA1 BRCA2 BRD2 BRD3 BRD4 BRINP3 BRIP1 BRSK1 BTK BTLA C1QA C1S CACNA1E CADM2 CALR CARD11 CASP8 CASQ2 CBL CBR3 CCNA1 CCND1 CCND2 CCND3 CCNE1 CCT3 CD22 CD274 CD5L CD70 CD74 CD79A CDC73 CDH1 CDH11 CDH18 CDH23 CDK12 CDK13 CDK4 CDK6 CDK8 CDKN1A CDKN1B CDKN2A CDKN2B CDKN2C CEBPA CFTR CHD1L CHD4 CHD6 CHEK1 CHEK2 CHI3L1 CHN1 CIC CIITA CILK1 CLCC1 CLP1 CLSPN CNOT3 CNOT4 CNTN4 CNTN5 COL1A1 COL26A1 COL2A1 COL5A1 CREBBP CRKL CRLF2 CRYBG3 CSF1 CSF1R CSF3R CSMD1 CSMD3 CTCF CTNNA1 CTNNA2 CTNNB1 CTNND1 CUL3 CYBA CYLD CYP1A1 CYP1B1 CYP2A13 CYP2C8 CYP2D6 CYP3A4 DAXX DCC DDR1 DDR2 DEK DHDDS DHX9 DICER1 DIS3L2 DLC1 DNAH6 DNM2 DNMT3A DOCK2 DOCK7 DOT1L DPYD DRGX DUSP22 E2F3 EBF1 ECT2L EGFR EGR3 EIF1AX EIF2AK3 EIF3A ELF3 ELN EME2 EMSY EP300 EPAS1 EPC1 EPCAM EPHA1 EPHA2 EPHA3 EPHA4 EPHA5 EPHB1 EPHB2 EPHB6 EPOR EPPK1 EPS15 ERBB2 ERBB3 ERBB4 ERCC1 ERCC3 ERCC4 ERCC5 ERG ERRFI1 ESR1 ETS1 ETV1 ETV5 ETV6 EWSR1 EXT1 EXT2 EZH2 EZR FAM135B FANCA FANCC FANCD2 FANCE FANCF FANCG FANCI FANCL FANCM FAS FAT1 FAT2 FAT3 FAT4 FBXW7 FCGR2A FCGR2B FCGR3A FCRL4 FGF10 FGF12 FGF14 FGF19 FGF23 FGF3 FGF4 FGF6 FGFR1 FGFR2 FGFR3 FGFR4 FH FLCN FLG FLI1 FLT1 FLT3 FLT4 FMN2 FN1 FOXA1 FOXL2 FOXO1 FOXP1 FOXQ1 FUBP1 FZD1 G3BP2 GAB2 GALNT12 GATA1 GATA2 GATA3 GKN2 GLB1L3 GLI1 GLI2 GLI3 GNA11 GNA13 GNAQ GNAS GPC3 GRIN2A GRM3 GSK3B GSTM5 H1-2 H1-3 H2AC11 H2AC16 H2AC6 H2BC11 H2BC12 H2BC5 H3-3A H3-4 H3-5 H3C2 H4C9 HCLS1 HCN1 HDAC1 HDAC4 HECW1 HEY1 HGF HNF1A HOXB13 HOXC13 HOXD11 HRAS HSD3B1 HSP90AA1 HSP90AB1 HSPA8 HSPD1 IDH1 IDH2 IFITM3 IFNG IFNGR1 IGF1 IGF1R IGF2 IGSF9 IKBKE IKZF1 IKZF3 IL21R IL6 IL6ST IL7R IMPG1 ING1 INHBA INPP4A INPP4B INSR IRF2 IRF4 IRS2 ITK ITSN1 JAK1 JAK2 JAK3 JUN KALRN KAT6A KAT6B KCNH6 KCNJ5 KCNQ2 KDM2B KDM5A KDM5C KDM6A KDR KEAP1 KEL KIT KMT2A KMT2C KRAS L3MBTL1 LATS1 LCP1 LPP LRP1B LRP2 LRP4 LRRC7 LRRK2 LSMEM1 MAF MAGI2 MAP2K1 MAP2K2 MAP2K4 MAP3K1 MAP3K13 MAPK1 MAX MCL1 MDC1 MDM2 MDM4 MECOM MED12 MEF2B MEF2C MEN1 MERTK MET MGA MIB1 MIOS MITF MLH1 MLH3 MLLT3 MN1 MNDA MPL MRE11 MRPL24 MRTFA MS4A1 MSH2 MSH3 MSH6 MSN MSR1 MST1R MTOR MUS81 MUTYH MYC MYCL MYCN MYD88 MYO3A MYOD1 NAV3 NBN NCF2 NCOA3 NCOR1 NCOR2 NDUFA13 NF1 NF2 NFATC4 NFE2L2 NKX2-1 NLRC3 NOD1 NOS3 NOTCH1 NOTCH2 NOTCH3 NOTCH4 NPM1 NRAS NRXN1 NSD1 NTHL1 NTM NTRK1 NTRK2 NTRK3 NUMA1 NUP107 NUTM1 OMD OPCML OR2T4 OR4A15 OR4C6 OR5L2 OR6F1 P4HB PABPC1 PAK3 PALB2 PARP1 PAX3 PAX5 PBRM1 PC PCDH18 PCK1 PDCD1 PDCD11 PDCD1LG2 PDGFB PDGFRA PDGFRB PDILT PDK1 PHF6 PIK3C2B PIK3C2G PIK3CA PIK3CB PIK3CG PIK3R1 PIK3R2 PKHD1 PLAC8 PLAG1 PLCG2 PLK1 PLXNA1 PLXNB2 PMS1 PMS2 POLD1 POLE POLQ POM121 POM121L12 POT1 PPM1D PPP1R17 PPP2R1A PRDM1 PREX2 PRKAA1 PRKAR1A PRKCB PRKCI PRKDC PRKN PRX PSG2 PSMB1 PSMB5 PTCH1 PTCH2 PTEN PTGS1 PTGS2 PTPN11 PTPRB PTPRD PTPRO PTPRS PTPRT PTPRU QKI RAC1 RAD21 RAD50 RAD51 RAD51B RAD51C RAD51D RAD52 RAD54L RAF1 RANBP2 RARA RB1 RBM10 RECQL RECQL4 RET RFC1 RGS3 RHOA RHOT1 RICTOR RINT1 RNASEL RNF43 ROBO2 ROBO3 ROCK1 ROS1 RPL22 RPS6KB1 RPS6KB2 RPTOR RSPO2 RSPO3 RUNX1 RYR1 RYR2 SCUBE2 SDHA SDHAF2 SDHB SDHC SEMA3A SEMA3E SERP2 SERPINA7 SERPINB3 SERPINB4 SETBP1 SETD2 SF1 SF3B1 SFPQ SGCZ SH2B3 SH2D1A SH3PXD2A SHH SIDT2 SLC22A16 SLC22A3 SLC34A2 SLC67A1 SLCO1B3 SLIT1 SLIT2 SLX4 SMAD2 SMAD3 SMAD4 SMARCA4 SMARCB1 SMARCE1 SMO SNCAIP SOCS1 SOX17 SOX2 SOX9 SPOP SPTA1 SRC SRGAP1 SRSF7 STAG2 STAT3 STAT4 STAT5A STK11 SUCLG1 SULT1A1 SYK SYNE1 TAF1 TAF15 TAF1L TAL1 TBL1XR1 TBX15 TBX22 TBX3 TCF12 TCF3 TCF7L2 TCL1A TEC TERT TET1 TET2 TFDP2 TFE3 TGFBR1 TGFBR2 TLL2 TLR4 TMEM127 TMEM132D TMPRSS2 TNFAIP3 TNFRSF14 TOP1 TOP2A TP53 TP63 TP73 TRIM24 TRIM51 TRIM58 TRPC5 TRRAP TSC1 TSC2 TSHR TSHZ3 TTF1 TUBA3C TUBB3 TUSC3 TXNIP TYMS U2AF1 UMPS UNC13D UPF3B USP6 USP8 VEGFA VHL VIM WDR90 WDTC1 WIPF1 WRN WSCD2 WT1 WWOX XPC XPO1 XRCC2 ZBTB16 ZFHX3 ZFP36L2 ZIC3 ZMAT3 ZNF521 ZNF638 ZNF687 ZNF804B

Column: Table1.xlsx-Table_S7-Supplement_Table_7_Analysis_of_mutation_difference_between_RNF43-mutated_and_RNF43_wild-type
Genes (96): AKT1 AKT2 AKT3 ANGPT1 BCL2 BCL2L1 BCL2L11 BRCA1 CCND1 CCND2 CCND3 CDK4 CDK6 CDKN1A CDKN1B COL1A1 COL2A1 CSF1R CSF3R EGFR EPHA2 ERBB2 ERBB3 ERBB4 FGF19 FGF3 FGF4 FGF6 FGFR1 FGFR2 FGFR3 FGFR4 FLT1 FLT3 FLT4 FN1 GSK3B HGF HRAS HSP90AA1 HSP90AB1 IGF1 IGF1R IGF2 IL6 IL7R INSR IRS1 ITGB3 JAK1 JAK2 JAK3 KDR KIT KRAS LAMA2 MAGI2 MAP2K1 MAP2K2 MAPK1 MAPK3 MCL1 MDM2 MET MTOR MYC NOS3 NTRK1 NTRK2 PDGFB PDGFRA PDGFRB PIK3CA PIK3CB PIK3CG PIK3R1 PIK3R2 PPP2R1A PRKAA1 PTEN RAC1 RAF1 RELN RPS6KB2 RPTOR RXRA SOS1 STK11 SYK THBS2 TLR4 TNN TP53 TSC1 TSC2 VEGFA

Column: Table1.xlsx-revised_Table_S8-Supplement_Table_8_Analysis_of_mutation_difference_between_RNF43-mutated_and_RNF43_wild-type_in_the_verification_cohort
Genes (80): ABCC11 ABL1 ACIN1 AKT2 APC ARID1A ATM ATR AXL B2M BAP1 BCORL1 BMPR1A BRAF BRCA1 BRD3 CD274 CDH1 CDH23 CDK12 CDKN2A CDKN2B CHEK2 CIC COL26A1 CTCF DOT1L EP300 EPHA2 ERCC1 FANCA FANCM FAT1 FAT2 FAT3 FAT4 FCGR3A FLCN FLT3 FLT4 FOXL2 FOXO1 GLI1 GLI3 HNF1A IGF1R IKBKE JAK3 KEAP1 KMT2A MED12 MET MLH1 MSH6 MST1R MTOR NF1 NKX2-1 NOTCH1 OR6F1 PBRM1 PDGFRB PIK3R1 POLD1 PPM1D PTCH1 PTPRD RAD50 RAD51C RECQL4 ROBO3 ROS1 RPTOR SMARCB1 SMO TET2 TFE3 TGFBR2 TP73 WRN

Column: Table1.xlsx-Table_S9-Supplement_Table_9_Analysis_of_mutation_difference_between_RNF43_codon_659-mutated_and_RNF43_Non-codon_659-mutated
Genes (144): ABCC11 ABL1 ADAMTS5 ADCY1 ADGRA2 AKT1 AKT2 ANKRD11 ARAF ARID1A ARID1B ATM ATP1A1 ATRX AXIN1 AXIN2 B2M BCOR BCORL1 BPTF BRCA2 CARD11 CASP8 CBFB CDK12 CHD4 CIC CNTNAP1 CREBBP DDX5 DNAH6 DNM2 DNMT3A DOT1L ELF3 EP300 EPHA7 EPPK1 ERBB2 ERBB3 ERBB4 ERCC4 FAT1 FCGR2A FGFR3 FLCN FLNC FLT4 FXR1 GATA3 GIGYF1 GLI1 GLI2 GNA11 HCN1 HDAC4 HLA-B HNF1A ICOSLG IDH2 IGF1R INPP4A INPPL1 INSR IRS1 IRS2 JAK1 KDM5A KDM5C KEAP1 KIT MDC1 MED12 MEF2B MEN1 MGA MN1 MSH2 MSH3 MST1R MTOR MUC5B NBN NCOA3 NCOR1 NCOR2 NFATC4 NOTCH1 NOTCH2 NOTCH3 NOTCH4 NTRK3 OBSCN PBRM1 PDCD1 PER1 PIK3CA PIK3R2 PLXNB2 PMS2 POLD1 POLE PPP2R1A PRF1 PRX PTCH1 PTPRS PTPRT RAC1 RAD50 RARA RASA1 RB1 RECQL4 RPGR RPS6KB2 RPTOR RXRA SH2B3 SLX4 SMARCA4 SMARCD1 SMO SOCS1 SOX17 SOX2 SPEN TBX3 TCF7L2 TERT TET1 TET2 TGFBR2 TLE1 TNFAIP3 TP53 TSC2 TTF1 WASF3 WDTC1 WT1 WWOX YAP1 ZFP36L2

Column: Table1.xlsx-revised_Table_S10-Supplement_Table_10_Analysis_of_mutation_difference_between_MSI-H_and_RNF43-mutated_and_MSI-H_and_RNF43_wild-type
Genes (60): ANKRD11 APC ARID1A ARID4B ASXL1 AURKA AXIN2 BTK CDK12 CIC COL5A2 CSF1R CSNK1A1 DICER1 DNAH6 DNM2 DOT1L EIF3A EPHA3 FAT1 FGFR2 FGFR3 HGF HSP90AA1 IDH1 IDH2 JAK1 JUN KALRN KIT LATS2 LRRK2 MCL1 MGA MSH2 MTOR MTRR NTRK3 P4HB PIK3C3 PREX2 RAD50 RAD54L ROBO2 RPS6KB2 RXRA SGK1 SLC22A2 SMARCA4 SPEN SRC TERT TET1 TGFBR1 TP73 TRAF7 TSC2 TUBB3 VEGFA VIM

Column: Table1.xlsx-Table_S13-Supplement_Table_13_Analysis_of_mutation_difference_between_G1_G2_and_G3
Genes (480): ABCC1 ABL1 ABRAXAS1 ACVR2A ADAM29 ADGRA2 AFF2 AFF3 AHNAK AKT1 AKT2 ALK ANK3 ANKRD11 ANKRD30B APC AR ARAF ARFGEF1 ARHGAP35 ARID1A ARID1B ARID2 ARID5B ARNT ASH1L ASTN1 ASXL1 ASXL2 ATM ATR ATRX AURKB AXIN1 AXIN2 AXL B2M BAP1 BBC3 BCL2 BCL2L1 BCL6 BCL9 BCOR BCORL1 BCR BIRC3 BLM BMPR1A BMPR2 BNC2 BRCA1 BRCA2 BRD4 BRIP1 BUB1 C8orf34 CALR CAMTA1 CARD11 CASP8 CBFB CBL CCNB3 CCND1 CCND2 CCT5 CD274 CDC73 CDH1 CDK12 CDK4 CDKN1A CDKN1B CDKN2C CHD4 CHD6 CHD8 CHD9 CHEK2 CIC CILK1 CLDN18 CNTNAP1 CNTNAP5 COL2A1 COL5A1 COL5A2 COL5A3 CREBBP CRTC1 CSF1R CSF3R CSMD3 CTCF CTLA4 CTNNB1 CUL3 CUX1 CYLD CYP19A1 CYP3A5 DAXX DDX5 DICER1 DLC1 DMD DNAJB1 DNMT1 DNMT3A DNMT3B DOCK7 DOT1L DYSF EED EGFL7 EGFR EGR3 EIF2AK3 EIF4G3 ELN EME2 EMSY EP300 EPAS1 EPCAM EPHA3 EPHA5 EPHA7 EPHB1 EPHB6 EPPK1 ERBB2 ERBB3 ERBB4 ERCC2 ERCC3 ERCC4 ERCC5 ERG ERRFI1 ESR1 ETV1 ETV5 ETV6 EWSR1 EXT2 EZH2 EZR FANCA FANCC FANCF FAT1 FAT3 FAT4 FBXW7 FCGR2A FGF19 FGF23 FGF3 FGF4 FGFR1 FGFR2 FGFR3 FGFR4 FLCN FLG FLNC FLT1 FLT3 FLT4 FN1 FOXA1 FOXL2 FOXO1 FRMPD4 FUBP1 FUS FYN FZD1 G3BP1 GAB2 GALNT12 GATA1 GATA3 GFRAL GIGYF1 GLI1 GLI2 GLI3 GNA11 GNAQ GNAS GRIN2A GSK3B H1-2 H1-4 H2BC11 H2BC5 H3-3A H3-4 H3-5 H3C11 HCN1 HDAC4 HGF HLA-A HLA-B HLF HNF1A HOXA3 HOXD11 HRAS HSP90AA1 HSP90AB1 ICOSLG ID3 IDH1 IDH2 IGF1 IGF1R IGF2 IKBKE IKZF1 IL7R INHBA INPP4A INPP4B INPPL1 INSR IRF2 IRS1 IRS2 ITK ITSN1 JAK1 JAK2 JAK3 JARID2 JUN KDM5A KDM5C KDM6A KDR KEAP1 KIT KLF4 KRAS LAMA2 LATS2 LGALS8 LRP2 LRP5 LRP6 LRRK2 LYN MAGI2 MAP2K1 MAP2K2 MAP2K4 MAP3K1 MAP3K13 MAPK3 MCL1 MDC1 MDM2 MECOM MED12 MEF2B MEN1 MET MGA MIOS MLH1 MN1 MPL MRE11 MSH2 MSH3 MSH6 MST1R MTOR MUC5B MUTYH MYCN MYH11 MYH14 MYO3A MYOD1 NAV3 NBN NCOA3 NCOR1 NCOR2 NF1 NF2 NFATC4 NFE2L2 NFE2L3 NKX2-1 NLRC3 NOD1 NOS3 NOTCH1 NOTCH2 NOTCH3 NOTCH4 NPM1 NR4A2 NRG1 NRP2 NSD1 NSD2 NTHL1 NTRK1 NTRK2 NTRK3 NUP210 NUP93 OBSCN OR4A15 OR5L2 PAK1 PAK3 PALB2 PARP1 PAX5 PBRM1 PDCD1 PDCD11 PDGFRA PDGFRB PIK3C2B PIK3C2G PIK3C3 PIK3CA PIK3CB PIK3CG PIK3R1 PIK3R2 PKD1L2 PKHD1 PLAG1 PLCB1 PLCG1 PLCG2 PLXNA1 PLXNB2 PMS1 PMS2 PNRC1 POLD1 POLE POLQ PPP2R1A PRDM1 PRDM16 PREX2 PRF1 PRKAR1A PRKCI PRKDC PSIP1 PTCH1 PTCH2 PTEN PTPN11 PTPN13 PTPRB PTPRD PTPRK PTPRS PTPRT PTPRU RAB35 RAC1 RAC2 RAD50 RAD51B RAD51D RAD52 RAD54L RAF1 RARA RASA1 RB1 RECQL RECQL4 REL RET RGS3 RHOA RICTOR ROCK1 ROS1 RPS6KB2 RPTOR RUNX1 RXRA RYR1 SDHA SDHB SEC31A SEMA3E SETBP1 SETD2 SF3B1 SH2B3 SH2D1A SHH SLC16A1 SLC22A3 SLC67A1 SLX4 SMAD3 SMARCA4 SMARCB1 SMARCD1 SMO SOCS1 SOD2 SOX17 SOX2 SPEN SPTA1 SRC SRGAP1 STAG1 STAG2 STAT1 STAT3 SUCLG1 SUFU SYK SYNCRIP SYNE1 TAF15 TAF1L TAL1 TBX3 TCF3 TCF7L2 TENM3 TENT5C TERT TET1 TET2 TGFBR1 TGFBR2 TMPRSS2 TNFAIP3 TNFRSF14 TOP1 TP53 TP53BP1 TP63 TP73 TPR TRAF2 TRAF7 TRIO TRRAP TSC1 TSC2 TSHR TTF1 U2AF1 UBR5 UGT1A1 VEGFA VEZF1 VHL WDTC1 WT1 WWOX WWP2 XRCC2 YAP1 ZBTB16 ZNF521
